Paper: PMC12685990 (part 1 of 2)
Gene lists read by software from the paper's tables and supplementary files (Rummagene). Names were converted to human gene symbols, whatever the organism studied; row order is not kept.

Column: 125_2025_6522_MOESM2_ESM.xlsx-ESM_Table_2b-Genesymbol
Genes (678): STRN4, CEBPZOS, RIPOR2, OR2F1, MAPRE2, LCOR, PDCD7, FAXC, CNOT6L, CCNYL1, QKI, PPIC, POMP, FNIP2, CR2, DAAM2, GPRIN3, HNF4G, CTIF, PCDH8, ATP1B4, RXRA, ZNF713, LRATD2, UBE2E3, CSGALNACT1, TPRA1, ZSCAN22, DPP8, ARSI, SLITRK4, AP5S1, CLPTM1L, EIF5, CTSO, DTWD2, SNX31, SUGP2, C1QTNF7, TRIM66, COPS7B, VGLL4, TNFRSF9, NIFK, CDH6, ATOX1, HSDL1, HNRNPA2B1, LDAH, ARMC10, FAM13B, CERS3, HS2ST1, RRM2B, XXYLT1, CCN1, ARHGAP44, HDHD2, MARS2, BCL7A, SEL1L, GGCT, PRICKLE1, DNAAF11, KLF7, TRAF3IP2, TNIP1, TGFA, SMCR8, PURG, CHMP7, MAP9, TXNRD2, NEDD4L, ZCCHC10, SUSD1, STXBP6, KIAA0232, KIF6, CLMN, STAC, SAMD13, PDIA6, ZFP36L1, CALU, ATG9A, DOCK5, HM13, HOPX, SOX6, PDE7B, DEFA4, PXMP2, DUSP21, PEX12, ARF5, RANBP6, NUP58, TFAP2E, PAN2, SIX1, DGKK, CHRFAM7A, C18orf54, KCNJ12, MRPL22, PRKAR2A, PTPMT1, RABGAP1, RHAG, ZNF493, TNS3, RPS3, CREB1, GOLGA7, RCAN2, TRMT10B, RAP1GAP2, BCL6B, CLTC, IKZF3, DIP2B, NKAIN1, TNFRSF21, MGLL, MAU2, HIPK3, PLRG1, PPP1R18, TANC2, PRF1, PRTG, SMAD3, PLEKHA5, EPB41L5, ZNF451, AP3B2, CD28, RUFY2, MYT1, UBXN2B, RORA, PKNOX2, TGIF2, WARS2, DCAF4L1, WIPF1, CTSE, DNAJC21, RGS8, ANO1, AMER2, PTGIR, NGB, TFDP2, CCDC85C, SASH1, NAV1, KCNB1, CYTH1, GFRA1, MAP2K6, RTL10, CSTF2T, TXN2, SNAPC5, TEX2, RIOX2, FAIM2, GINS4, SLC1A2, GSKIP, VASH2, TESPA1, SAV1, SPOCK2, SRP19, PM20D2, PAIP2B, ZNF324B, CDYL, DMAC1, PABPC1L2B, ZNF331, PGP, TMPPE, ATP2B1, ACKR4, GRIN2B, PHETA2, MAPKAPK2, TBL1XR1, DMAC2L, RXFP1, USP49, ADAM8, IGSF3, OTULIN, ZBTB34, AP3M1, DNAJB1, CHMP4B, BBS10, VPS25, RNF144A, AQR, POU2F1, NME6, SLC22A11, RAC2, ADRA1A, SCAMP5, ZNF398, PRKACB, GUCD1, OLIG2, RILPL2, KLC2, GALNT14, EVA1A, DCP1A, EOLA1, NUDCD1, LRRC2, KIAA1549L, CACNB2, NOS1AP, RNF157, CDC73, ICE2, CHRNA7, ZHX3, MRPS18B, SIX4, GALNT8, WFIKKN2, CD300LF, RAB22A, DHRS13, GVQW3, KREMEN1, METTL21A, THBS1, SH2B3, PDE11A, SETD2, VGLL1, SMLR1, HIPK1, ITGA6, CXXC4, TMEM156, MAGOHB, DISC1, RNF149, GLUL, ZNF81, ACVR2A, ANKLE2, RCOR3, MFNG, C1orf122, CBLB, ZZZ3, KCNK6, IMPACT, IL33R, KCTD1, SANBR, SLFN14, EOLA2, ACSL6, MBP, GDPD1, FOXJ2, SOX11, UTP25, TLK2, PGAP3, SLC22A7, PABPC1L2A, FAM241A, ELOVL6, TMED1, PRDM11, PALS1, PARP11, XPOT, BCL11A, PDS5B, XRCC2, SMAD5, RIOK2, EYA2, SLC24A2, PECAM1, QSOX2, FAM117B, MED11, PHF2, PRRC1, TFF2, IL17RD, EEIG1, DNAJB12, ID1, FAM193B, ZFP69, LAMA2, ANGPTL7, IL36RN, CPSF7, DDAH1, ELOC, EXOG, C11orf87, TMEM70, PDE4C, RPL7L1, ZNF665, A1CF, HEMK1, TADA2B, YWHAG, PABIR2, GPR37, FANCC, POGK, PHACTR2, NQO2, SEC24A, RNF217, TET3, LSAMP, ADAMTS2, SP140L, WDR5B, CCDC152, RPL28, GUF1, HOOK1, CTSC, CDK5R1, DLG1, TMOD1, CAMK2B, MCL1, PCSK5, CLCN2, IPO9, HSD17B7, ARRDC3, SH3TC2, ZWINT, CMTM4, CASZ1, SNTB2, COL6A3, GABRP, MUC13, AHCYL1, SSC4D, NUS1, SREBF1, PSME4, UNC13B, SOCS4, PXYLP1, MTMR9, CAMTA1, TNFSF8, SMARCE1, NIPAL3, AZIN1, BKGD, ZNF148, AKT2, NSD1, TMEM184A, PI15, SREK1, SRC, SUN1, NIT1, SPTBN2, MRFAP1L1, ZNF780B, COL25A1, RUNX1T1, MEF2C, CYB5R5, CNOT8, SYT14, GLP1R, PTAR1, IGF2, CFLAR, SHCBP1, FKTN, MLH3, RLIM, RABEP1, ARSK, SBSPON, ENC1, TRMT9B, CALML4, PPP2R3A, DLGAP2, CHST15, MAF, ITGB2, VGLL3, CEP170B, EREG, RILPL1, MAL, CPM, AP4E1, GFOD2, SEC23A, RAX, MRTFB, THG1L, MLX, MRPS2, CLDN2, YAF2, SNX27, FBRS, ZSWIM1, NCBP2, SIPA1L1, AADACL3, ZBTB20, ATXN7L1, STXBP4, BEAN1, SLA2, RAD51AP1, SH3PXD2B, RAPGEF4, HDDC3, HIF3A, LIN52, DIXDC1, USP13, SERPINB5, SH3BP2, SEMA3A, PRMT2, CAPZA2, TRIM13, SCYL2, DCPS, GLP2R, TIMELESS, MAPRE3, ZNF525, SACK1G, KIF3B, UBE2G2, KLF4, WDR72, SULF1, RBBP9, RAB30, SHMT1, PRKX, ST3GAL1, RNF44, FCN1, COX18, DLG2, FKBP1B, FAM167A, PLSCR3, PALM2AKAP2, RAD51D, LMX1B, RSPO1, KCNA6, PKP1, TRIM65, EPGN, ZDHHC21, CLN8, CD83, MATN1, KPNB1, OPA3, C19orf12, TTC23, DESI1, RNF150, CBLL1, AFF1, TRDN, HBP1, AGPS, WWC1, DNAJB7, SLC16A6, ELOVL4, ZNF280D, DELE1, YIPF4, EP300, ANKRD36B, CD84, RBM33, EIF5A2, PANK1, TSLIG3B, TNFSF14, SSR1, SLC7A6, SORBS1, SACK1C, ATG10, NASP, PPP2R2A, PPP2CA, LIG3, GRAP2, MDM4, MYO1D, KIF26B, PDXK, ZNF764, SARM1, NBN, PLXNC1, SCNN1G, MAFG, NUTM2D, GRM7, COLGALT2, DNASE1L1, SOWAHC, NR2F2, NME9, BTRC, ASTE1, KIRREL1, EPSTI1, IPO11, RIPOR3, LRRC8B, GRB10, EBF4, CUEDC1, MSI2, TBC1D16, ACER3, WIF1, DLG3, SLC35B2, SMAD2, ZSCAN12, EN1, UBAC2, CCDC7, ZNF660, STOX2, TMEM106A, PNPLA3, RETREG2, AKIRIN1, FECH, ABCF1, OSM, LRRC28, SSH1, UTP23, ABLIM1, PPP3CC, PBOV1, OXR1, ARFGEF3, SPCS3, TRABD2B, FBXO34, INKA2, WFDC3, PTP4A2, PPM1D, RASSF6, LAMTOR3, SYT9, ATP5MC3, DHODH, ZBTB40, TAPBP, ZNF614, CALM1, ZPBP2, COX15, ZBTB6, SEMA4D, SIDT2, PAX7, MAPK13, C1orf198, CAMSAP2, CYP27C1, AVL9, PTPN1, LCMT2, PAIP2, JPT2, MIOX, TRPM8, ZNF248, FHIT, OGFRL1, NUDCD2, FAM120AOS, SLC35C1, ZMYND11, TRIB2, SLC26A9, TMC7, FRRS1L, ANGEL2, PHC3, SV2B, TET2, AEN, SLC35A3, AS3MT, PTCD1, HTR2C, PCGF2, FITM2, ZBTB5, EXOC6B, ORAI2, SNX10, CDC20B, BZW1, IL12B, C14orf132, RAB3IP, NDRG2, SNIP1, DDHD2, CAMSAP1, IFT22, PNPLA5, KCNK10, MCF2L, CASP2, DDHD1, ARHGEF25, CFAP91, AGFG1, MON2, LYSMD2, PSMB5, RFX3, FAM222A, ZSCAN31, DAAM1, UBE2R2, CAMK4, OGT, FAM3C, CELF6, MOB1B, UNC5D, AMOT, MANBA, ZNF618, GDAP1, TRAF1, CCSAP, TRIB1

Column: 125_2025_6522_MOESM2_ESM.xlsx-ESM_Table_3a-Protein_names_abbr
Genes (808): SNRPD2, HSPA8, COL17A1, BCAP31, SCP2, RUVBL2, CALU, RNH1, YWHAG, CLNS1A, VTA1, UBE2I, ATP6V1E1, ARPC1B, SNRNP70, NASP, PSMD11, PPL, PPP2R1A, SMC4, LGALS7, EIF3F, MCM4, CAT, CACYBP, NUCB1, AHCY, H2AC21, PKP1, S100A2, SPTAN1, RPL7, CTNNA1, TUBB4A, MRPL53, SUB1, HSPA2, PFDN2, MACROH2A1, CSRP1, HDGF, RPS21, PSMA7, PSMD9, RPL15, EEF2, LGALS3, ADRM1, ERP29, HNRNPU, RPL23, RPL27A, SET, H3C15, H3-7, RCC1, BCCIP, DNAJA2, PGRMC1, COTL1, SBDS, SERBP1, WARS1, RAB7A, ITPA, ACAT2, TPD52, CNBP, RPL11, DNAJC19, DDX27, HSP90AB1, CHTOP, SURF6, FKBP4, ITGB1, TRA2B, RARS1, DDX3X, CAST, VDAC2, RPL7A, RPL23A, KTN1, NANS, CCT4, PEBP1, UBE2L3, AHNAK, HMGB1, SNX12, H2AX, HMGB3, MYL6, CBX5, HNRNPM, ACLY, PURB, KRT7, LMNA, ANP32B, TRIM25, SNRPC, HSPA9, NQO1, PDLIM1, DDX21, STMN1, NUDT5, PLS3, EIF4H, BZW2, CTNND1, SQSTM1, KRT1, HYOU1, TUBB, SLC1A5, CDH1, FKBP3, GLO1, SRP14, NOP58, KRT15, RPL13, AARS1, ACIN1, VSNL1, CD44, SNX1, EIF2S2, GSPT1, LRRC47, EIF4G1, MDH2, RPS13, UQCRB, COX6C, RSL1D1, CAPN1, RPS29, SRSF9, CNPY2, HMGA1, LMNB1, FH, RPS14, ALDH3A1, ELOB, SF3A2, NDUFA8, CORO1C, RPL19, DIAPH1, SNRPA1, ETFB, TUBA4A, PPIL3, CSDE1, PSME1, RPL9, STIP1, H1-10, PSMB6, CDC5L, CNOT12, SRSF5, EHD4, PCNP, FASN, TARS1, RNPS1, CDA, EZR, DCTPP1, ENO1, PSMC2, ILF3, COX5A, S100A11, RPL31, GOT1, RPL10, HP1BP3, ANXA4, ATP5F1A, NAA50, KRT14, ECHS1, PTGES3, XRCC5, SOD1, NPM1, HSPD1, VPS4B, SNX3, ALDH1A3, YWHAH, KIF5B, MATR3, SARNP, PARP1, ARHGDIA, CBX3, PSMA3, BTF3, PIN1, TMOD3, NMU, PSMA5, SERPINB13, RPL30, YWHAB, SF3B2, RPL28, CAVIN1, MCM3, ACTN1, RPS23, DSG3, COMT, SRRM2, AK1, DDX17, RPS8, CRIP1, UQCRH, HNRNPC, OSTF1, EMD, P4HB, TNC, HNRNPD, PSMA4, PPIB, PRPF3, NUMA1, CLTA, CCT6A, PRDX5, EEF1A2, TMSB10, RPS11, PSMA2, VBP1, CAPZA1, PSMD4, APRT, NHERF1, SSBP1, EEF1D, PSAT1, SMC2, CDC37, JUP, PFDN5, TXNDC17, TUBB3, CAPZB, HLA-A, MSN, HSD17B10, GLRX3, CTSD, CTTN, KHDRBS1, MBNL1, ALDOA, LAMC2, FARSB, CNDP2, TXNDC5, RPL4, CDV3, IMPDH2, EEF1G, MYOF, ITGA6, PHB1, RPL38, RPS24, KRT8, PTMA, ANXA5, PSMC4, IDH3A, FEN1, TXN, HNRNPH1, DYNC1H1, HNRNPR, CKAP5, FAU, RPL8, RPS25, ARPC5L, GTF2F1, IL18, RPL32, KARS1, CHMP4B, CAV1, CNN2, DNAJC9, VCP, RPL37A, EHD2, RPL35A, SRSF7, AIFM1, RPS3A, YWHAE, RCC2, LRRC59, AIMP2, PSMC6, LDHB, UQCRC1, APEX1, ARPC5, FXR1, ARCN1, ATP5ME, TRIM29, PSMB1, UBA1, TBCA, CLTB, ERP44, UBQLN1, DNAJA1, DSP, MIF, SNRPE, TOP1, EIF3H, SSB, CKS1B, PCBP1, PIN4, TYMP, CRABP2, S100A10, OLA1, ADSS2, TUBB4B, ILF2, PRDX2, GNG12, H2AC6, ATP2A2, TGFBI, PCNA, SAFB, DDX46, TWF1, CIAPIN1, PCBP2, PAFAH1B2, SLIRP, COX5B, CCT7, FBL, CCT2, CCAR2, RANBP1, NUDC, NAP1L4, UCHL3, PSPC1, SLC3A2, PIR, TUBA1C, PPA1, MTHFD1, RPS15A, RPS15, NUDT21, PKP2, RPS18, EIF6, DUT, VAMP8, NOP2, AK2, FOXK1, RRS1, SPTBN1, GPI, RPL34, SUGT1, CAPG, EIF2S1, KRT17, ATP5F1B, LRRFIP1, EPB41L1, RUVBL1, FTH1, SUPT16H, RPL35, RPL5, GAPDH, POLE3, TOMM34, TLN1, DPY30, ANLN, PPIF, ERH, LGALS1, HSP90AA1, HSPB1, TMSB4X, DEK, RPS28, PLEC, RPL12, MARCKS, SRSF6, H1-4, S100A14, RPS19, SNU13, LSM4, RPL18, FARSA, DBNL, H1-1, PNN, PSME2, NAMPT, RNPEP, RPL3, PACSIN2, PTBP1, CHCHD3, GCSH, PLIN3, S100A6, TALDO1, GART, LUC7L3, FUS, PKM, BANF1, UBE2M, ADAR, RPS6, BID, PABPC4, ACAT1, LRPPRC, HNRNPA2B1, C1QBP, BLVRB, NAA10, LAP3, RAD23B, CA2, RAN, PDIA6, ATOX1, SF1, ATXN2L, G6PD, TKT, ALYREF, PSMD7, DSTN, PFN1, PFDN1, KRT5, CCDC124, SLC25A5, CLTC, VCL, LUC7L2, PDCD5, SNRPD1, RBM3, BTF3L4, HNRNPA3, SRSF2, HYPK, PA2G4, MCM7, COX4I1, ISG15, EIF3D, NUCLEOLIN, HMGB2, NPM3, ATIC, CORO1B, MYH9, DHX9, PHGDH, H1-5, RPS2, DNAJB1, RPL6, AIP, IFI16, H1-0, ASS1, JPT1, GSTP1, ADIRF, PSMC5, PDIA4, NAP1L1, RPS5, DNAJC8, TES, CHMP1A, SH3BGRL3, BAG3, SF3B5, SFN, KRT18, TAGLN2, ACTR2, SRSF1, LAD1, REXO2, HSPA4, CSE1L, METAP2, RPL21, PABPC1, NARS1, SSRP1, CFL1, PDLIM4, SFPQ, TPM3, TXNL1, GNB2, PDCD10, CNN3, SYNCRIP, LDHA, EPRS1, VASP, RPN1, RPL29, PRKCSH, EIF4B, ACTN4, IFIT3, AKR1A1, API5, HNRNPAB, TCEA1, RPL22, CRKL, RHOA, ANXA11, DCTN2, LIMA1, UPF1, KRT4, TUFM, FGFBP1, SNX6, TRIM28, EIF3I, OTUB1, RPL24, HADHB, COPA, MAT2A, MISP, ITGB4, PSMC1, SERPINH1, FUBP1, CAP1, ATG3, PPIA, RPA3, GANAB, FLNB, LAMA3, SPATS2L, TJP2, PSMA6, EHD1, YWHAQ, RPS9, MAT2B, AHSA1, CBR3, GDI2, PHB2, SERPINB2, CCT5, DHX15, YWHAZ, ANP32A, RANGAP1, RRP12, FMR1, MRPL12, NSFL1C, PSMC3, MKI67, RPLP1, NACA, RBM14, SMC3, TAF15, NUTF2, HADHA, SDHB, LSM5, NIFK, ATP5PO, RPS3, NONO, SERPINB5, SNRNP200, ABI1, TOMM70, HNRNPL, GSN, CYCS, SHMT2, GLOD4, TFRC, TPT1, KRT19, TWF2, H2BC11, FUBP3, VDAC1, GOLGA2, PDAP1, TFAM, EIF3K, CIRBP, DAZAP1, RALY, TPR, CKAP4, ARPC3, ATP5PD, ACTR3, RPS16, LMNB2, HSP90B1, GSTO1, PAICS, RPL27, IQGAP1, VAPB, SND1, TPM1, SH3GL1, IMMT, RPL14, EEF1B2, UBE2N, TCERG1, PRDX3, TACSTD2, USP5, ETFA, RPS7, SRP9, RAB1A, TPD52L2, ANXA3, SRSF11, EWSR1, ACTG1, EIF3A, SRI, PCMT1, THBS1, PML, SF3A3, RPL36, EIF1, PLPBP, CBR1, GGCT, HNRNPDL, PGD, HNRNPK, PRDX6, HNRNPH3, CALR, MYH14, PRDX1, C1orf116, RPS20, FSCN1, DLD, SNRPF, HDLBP, HINT1, FAM120A, NOLC1, LAMB3, AIMP1, RPL10A, EFHD2, WBP11, EIF3J, RRBP1, HK1, PSMB7, RPS4X, RPS27, U2AF2, DSG2, TCP1, CLIC1, HSPH1, ENAH, SRSF3, PKP3, PDCD6IP, PGLS, CANX, FLG, HSPA5, RPL18A, SNRPD3, GRPEL1, CMPK1, RBM8A, THRAP3, ANXA1, ACP1, MDH1, TRMT112, NEDD8, TUBA1B, MTAP, RPS12, EIF3B, SF3A1, UBXN1, HNRNPF, CAPRIN1, RPLP2, B2M, CDC42, CCT3, PSMA1, ARHGDIB, ELAVL1, IDH1, PGK1, RPL36AL, CTSB, H4C1, RBM39, CHORDC1, PDIA3, KPNB1, TPI1, SORD, GSTK1, S100A16, SLK, HSD17B4, LASP1, AK4, CYB5B, GOT2, HPRT1, KHSRP, PABPN1, CCT8, SNRPB2, ATP1A1, STAU1, G3BP1, EIF5, RPS17, BOLA2, PFDN6, PHF5A, DDX39B, RPSA, ACO2, TMPO, CAVIN3, TPM4, RTCB, MAPRE1, CPSF6, DDX5, HNRNPA0, PARK7, HARS1, FTL, PFKP, CAPZA2, DNAJC7, ACTB, FLNA, CCDC6, XRCC6

Column: 125_2025_6522_MOESM2_ESM.xlsx-ESM_Table_3b-Protein_names_abbr
Genes (684): SEPTIN7, HNRNPAB, HSP90B1, SF3B5, RBM3, FUS, STMN1, RPS16, HSD17B10, SRSF6, AHSA1, NAA50, OSTF1, RPL28, EIF4B, ARPC1B, PSMC2, RPL34, DBNL, LMNB1, PRDX1, CA2, FH, ENO1, PHB2, CSDE1, DAZAP1, PSMB7, S100A10, HSPA8, PSMA5, SEPTIN9, PFDN1, HSPA9, SRSF9, YWHAH, ITGB4, NANS, RPS24, TRIM29, YWHAE, ANXA1, SRP14, NUCLEOLIN, TPI1, CCT2, IMPDH2, PRDX6, CD44, NARS1, FASN, SOD1, TPM4, VDAC1, PLEC, PABPC1, RNH1, MIF, HNRNPM, BTF3, ATP5PD, SFN, PTGES3, PABPN1, LGALS7, H3-7, H2AC6, OLA1, RPS19, APRT, THRAP3, HSD17B4, ARHGDIB, ACTN4, ATP6V1E1, SMC2, PACSIN2, RPS11, SUB1, ACAT1, TMOD3, COX5A, DDX21, TRA2B, CCT3, CORO1C, RPL9, PSMC3, CDC5L, SRP9, GRPEL1, DSG2, PSMA6, RTCB, TUBB4A, CFL1, CSRP1, TAGLN2, CLTA, RPL35, DNAJC8, ERP44, TUBB, TOMM34, GAPDH, CCT8, BLVRB, HSP90AA1, GSTP1, HNRNPC, FUBP3, MYL6, PSME1, SERPINB2, HNRNPDL, PLS3, HNRNPK, MCM3, PDCD10, TAF15, SLC25A5, RSL1D1, EIF5, LSM5, RPL11, RANBP1, VDAC2, DLD, MAT2B, NPM1, RPL19, PDCD5, RALY, TPT1, RPL8, BANF1, HARS1, RPS4X, PFDN2, DNAJA2, SBDS, SRRM2, KPNB1, TACSTD2, MYOF, EIF3I, RPS23, PML, RPL6, SSRP1, KHSRP, KRT4, LAD1, ADAR, ATOX1, TXNDC5, EEF2, TXNDC17, RPL10A, MYH9, ECHS1, TPD52L2, RPS8, H2AC21, PCNA, RANGAP1, SSBP1, PSMD11, VTA1, HINT1, GOT2, ACTR2, COX6C, PFKP, MBNL1, HYOU1, PSMC1, ILF2, VASP, CAVIN1, MCM7, H3C15, ALYREF, GLOD4, ACAT2, NHERF1, FUBP1, SSB, CAPZB, PFDN6, NSFL1C, TUBA4A, ERP29, ATIC, SERPINB13, EPB41L1, TUFM, PSMB6, TRIM28, HNRNPR, RPL13, PAFAH1B2, SRSF3, CIAPIN1, UBQLN1, TPM3, IQGAP1, PDIA4, LAMC2, S100A14, MISP, H4C1, VCL, CDC42, RPL3, RPLP2, H1-0, ELAVL1, LGALS1, RARS1, CRIP1, KRT14, SPTBN1, TBCA, CTNNA1, PARP1, UBA1, PSMD4, GSTO1, LDHB, B2M, CHCHD3, PABPC4, ACP1, APEX1, HNRNPD, RPS17, TWF2, RPL27, CNDP2, RBM14, DIAPH1, ANXA3, KHDRBS1, PIN1, CAV1, RPS7, MKI67, JPT1, RPS15A, EIF3J, C1QBP, PRDX5, GDI2, PGLS, FGFBP1, ANXA4, ATP1A1, YWHAZ, CLTB, MCM4, EIF4H, CMPK1, MATR3, PPIA, EEF1B2, PGRMC1, CKS1B, RPL31, ALDH1A3, ATP5F1A, NUMA1, RPL10, HNRNPU, FAU, RPS28, PKP2, ASS1, LSM4, SH3GL1, TXNL1, MACROH2A1, RPL14, HSPA5, HNRNPL, CTSD, ACLY, MTHFD1, KARS1, PFDN5, RPS27, RPS21, PRDX2, PLIN3, HDGF, ILF3, LRRC59, BOLA2, PPP2R1A, GNG12, IL18, RPL12, RPL18, CTNND1, RAB7A, RPS3, SNRPB2, VBP1, RBM39, H1-4, PDLIM1, CNOT12, CAP1, PDIA3, PDIA6, ETFA, YWHAB, CHMP1A, RPSA, DYNC1H1, PRDX3, ACTB, NPM3, RBM8A, CAPZA1, STIP1, CNN3, TARS1, ARPC5L, SLC1A5, SRSF11, TOP1, CTSB, TUBA1B, HADHB, HMGB1, UQCRC1, JUP, ATXN2L, RPN1, RPS18, EIF3D, SERBP1, NAMPT, ETFB, RPL29, SNRPD3, TUBA1C, MSN, PSMD7, TES, TALDO1, TFRC, KRT15, AIMP1, RPS20, CTTN, RUVBL2, MDH1, EIF2S2, OTUB1, NEDD8, EIF1, ALDOA, SERPINB5, SF3B2, RPS9, CNN2, SMC4, SLC3A2, CKAP4, PTMA, RPL38, PCBP1, SNRPF, HLA-A, TNC, HSPA4, TPM1, RPL24, DCTPP1, HMGA1, CCT5, ACTN1, NUDT21, CBX3, RPL35A, S100A16, YWHAQ, S100A2, RPL5, P4HB, RPS13, PSMA1, SET, EIF3A, TPD52, GTF2F1, KRT18, TMPO, DPY30, PSME2, SNRPE, CAST, CDC37, MAPRE1, RPS2, LDHA, AIFM1, TCP1, PAICS, RPL7, PSAT1, AARS1, AK1, BTF3L4, RPS15, RPL7A, PKP3, SCP2, DSP, ARHGDIA, HMGB3, PGK1, TMSB10, CCDC6, S100A11, PSMC6, IFI16, SF1, PPIB, LGALS3, RPL30, CLNS1A, SHMT2, RPL36, SYNCRIP, TOMM70, CORO1B, SARNP, HYPK, H2AX, EIF4G1, API5, RPS3A, FTH1, DNAJB1, SNRNP200, DDX39B, STAU1, PSMB1, EIF3H, CHORDC1, PSMC4, MTAP, RPS14, FLNA, IDH1, LAP3, HMGB2, XRCC6, KRT7, GNB2, PHGDH, AHCY, DDX17, SNRPD1, AIMP2, HSP90AB1, DEK, H2BC11, CALR, LUC7L2, DUT, BCAP31, RRBP1, TRMT112, RCC1, SPTAN1, HSPB1, PDLIM4, ATP5ME, DNAJC9, VPS4B, EFHD2, CLTC, HSPH1, ITPA, RPL23, KRT17, SRI, CBR1, FSCN1, SNRPD2, GART, PA2G4, RUVBL1, COL17A1, FEN1, PPL, ANXA5, UBXN1, GOT1, CAPRIN1, BAG3, GANAB, CACYBP, KRT8, FLG, LMNA, CCDC124, NONO, RPL21, RAD23B, FKBP4, EZR, ITGB1, CCT4, HDLBP, ANP32B, DDX3X, EEF1A2, PRKCSH, TCEA1, ATG3, SRSF2, PCMT1, RPL32, GGCT, GLO1, RAN, PLPBP, CAVIN3, LAMB3, RPL36AL, MAT2A, RNPS1, COX4I1, LAMA3, DNAJC19, DHX9, PARK7, RPL27A, COMT, TXN, TPR, DDX46, CCT7, EIF2S1, ELOB, MRPL53, TMSB4X, RCC2, NAP1L1, RPS5, PCBP2, HNRNPH1, COX5B, ATP5F1B, SLIRP, EPRS1, NQO1, CANX, ANP32A, CCT6A, AK2, LUC7L3, HNRNPA3, UBE2I, PHB1, PKM, VCP, SERPINH1, LRRFIP1, UBE2L3, SAFB, SNU13, U2AF2, TUBB4B, CAPG, RPL4, METAP2, SFPQ, SQSTM1, PFN1, GLRX3, SF3A1, DCTN2, PGD, EIF3B, KRT5, SH3BGRL3, RPL22, ACTR3, RPL37A, SUGT1, CNBP, DNAJA1, EEF1G, SNRNP70, RPS12, RPS29, PPIF, TUBB3, SUPT16H, H1-10, PEBP1, CYCS, CDV3, ADSS2, DSTN, XRCC5, ITGA6, MDH2, RPL18A, GPI, HNRNPA0, H1-5, RPS6, NUDT5, RPS25, G6PD, HSPD1, SND1, FLNB, SRSF1, RPA3, RPL15, NACA, TRIM25, PSMA2, UBE2M, S100A6, NASP, PDAP1, AHNAK, ATP5PO, FARSA, PSMA7, ACTG1, PTBP1, FBL, CRABP2, GSPT1, CPSF6, NAP1L4, TFAM, SNX6, HNRNPH3, NOP2, COTL1, TKT, PPA1, NOLC1, ARPC3, ERH, CLIC1, RPL23A, EEF1D, WARS1, RHOA, MRPL12, ADIRF, YWHAG, RRS1, DDX5, LIMA1, ANXA11, TJP2, ACIN1, NUDC, RPLP1, LRRC47, KRT19, PCNP, LASP1, G3BP1, PNN, EHD1, LMNB2, KIF5B, HNRNPF, HNRNPA2B1, CDH1

Column: 125_2025_6522_MOESM2_ESM.xlsx-ESM_Table_3c-Protein_names_abbr
Genes (674): HNRNPR, SURF6, RPSA, AK1, FOXK1, PRKCSH, SNRPF, HMGB1, EMD, RPS27, TMSB10, YWHAB, ATP5F1B, RPS25, NANS, CACYBP, LRRFIP1, KRT14, JUP, SSRP1, CTNNA1, CCT7, PABPN1, FUBP1, HYPK, CLTB, PPIB, VTA1, MRPL12, RPS24, NAP1L4, KHDRBS1, SFPQ, LMNA, DDX39B, RPL28, UBXN1, C1QBP, CKAP4, TRIM25, COX6C, CCT2, CBX3, CA2, FUBP3, PRDX1, TPM3, PCNA, PPIF, PCBP1, HINT1, APRT, RPS4X, FLNB, PTMA, PFDN6, PABPC4, TXN, LGALS3, HSPA8, SF1, HADHA, FTH1, ASS1, LDHB, SAFB, RPS6, RPL11, CRABP2, SH3GL1, TUBB, SRRM2, H3C15, BTF3, CNN3, PSMA5, G3BP1, RPL38, CBR1, ADAR, PML, UQCRC1, ALDOA, HNRNPH1, TRIM28, H2BC11, RPL23A, SERPINB2, IMMT, CHORDC1, TAF15, BOLA2, LAMB3, MACROH2A1, SRSF5, YWHAQ, PSMA4, CCDC124, TXNL1, PAICS, S100A6, PTBP1, RPL4, OTUB1, SUPT16H, CDH1, RRBP1, KPNB1, CTTN, IDH1, DNAJB1, CDC42, DPY30, CTSB, CCDC6, SLC25A5, PSME2, SBDS, KARS1, ECHS1, ACTN1, TAGLN2, LUC7L2, ILF3, AIMP1, S100A2, CORO1B, RANGAP1, TALDO1, PARP1, FBL, ATIC, DNAJA1, H1-10, NUMA1, GANAB, RPS12, FAU, SQSTM1, TPI1, TUFM, MIF, EIF3A, SNU13, ERH, PTGES3, AHSA1, RPL34, CDC37, SERPINB5, PRDX2, ACTN4, DIAPH1, CAPZB, H1-4, RALY, GSTP1, YWHAZ, OLA1, NUCLEOLIN, SF3B2, RPS3, PDAP1, NASP, RPL15, PDLIM4, PSMB7, PKP3, LGALS1, CNDP2, DEK, DCTPP1, S100A14, CNN2, HNRNPA0, NOP2, H2AX, MCM3, PRDX5, TBCA, RPS14, UBA1, S100A16, RHOA, SERBP1, API5, PCNP, RPL18A, ACTG1, DNAJC19, HLA-A, EIF3H, DUT, SLIRP, SARNP, RPL7A, EEF1D, AIP, CRIP1, VDAC2, PRDX6, H1-0, PDCD10, GAPDH, VBP1, IQGAP1, HNRNPDL, RPS21, BLVRB, ANXA1, KHSRP, RRS1, CD44, U2AF2, TPM4, TRIM29, LSM4, FKBP4, TMOD3, MATR3, GPI, SNX6, FH, MCM7, ITGA6, PSMA1, FARSA, MTHFD1, HSPA5, CAVIN3, LAMA3, ARPC1B, CYCS, ADSS2, SMC4, HMGB2, ENO1, PFDN1, EIF5, HSD17B10, CMPK1, RPL35A, IMPDH2, SCP2, PSMD11, ERP29, YWHAE, NONO, DDX5, RPL19, VDAC1, SRSF11, ETFA, SHMT2, ITGB1, SERPINH1, PFKP, WARS1, TUBA4A, VASP, HSPA9, PACSIN2, HNRNPA3, PSMC2, KRT1, UBE2L3, RTCB, NQO1, CCT8, SSBP1, PCBP2, NAP1L1, SSB, MYH9, CLNS1A, LASP1, ATP6V1E1, ACIN1, PGLS, RPS5, GNG12, RPL37A, PPIA, H2AC21, RPL13, CNOT12, SH3BGRL3, RPL10A, PHGDH, SYNCRIP, RNH1, CSDE1, RPL12, KRT18, GRPEL1, CAST, ANXA3, THRAP3, PGD, HARS1, FLNA, GSTO1, IL18, TUBA1C, CORO1C, TPM1, RPL8, SRSF6, PNN, PPA1, EEF1G, MYL6, RPS15A, SRP9, LAP3, ANP32A, SF3A1, CLTC, PA2G4, HNRNPU, RPL29, CFL1, RCC1, TGFBI, RUVBL1, HNRNPC, AHCY, LRRC47, PDLIM1, SNRPD2, FEN1, ATP5ME, NUDT21, TKT, PDIA4, DAZAP1, DYNC1H1, RBM39, SUB1, HNRNPH3, CBR3, UBE2M, VCP, BAG3, PCMT1, ITPA, H2AC6, PFN1, XRCC6, ATP5F1A, GTF2F1, NMU, RARS1, ATP5PO, MDH1, PSMD4, DBNL, NSFL1C, DDX17, HNRNPF, SRSF3, HNRNPK, RUVBL2, RNPS1, PLIN3, PGK1, DDX3X, NIFK, RPLP2, COX4I1, HNRNPL, ANXA4, NARS1, G6PD, DSG2, TUBB3, RPL5, RPL31, PKM, HSP90B1, RPS7, RPL10, PSMC6, EIF3J, TUBA1B, COTL1, ATOX1, RPS19, GOT2, APEX1, RPS29, DDX21, PLPBP, CAV1, FXR1, EEF1B2, SET, LMNB2, RPS9, MYOF, PLS3, LUC7L3, NUDT5, MISP, TJP2, CTSD, RPL30, SMC2, KRT8, RPL23, DSP, SNRPB2, TPT1, EZR, HNRNPM, S100A10, ADIRF, RPL7, CANX, TARS1, TUBB4B, RPL22, RSL1D1, PDIA3, NHERF1, CNBP, RPL36, STMN1, FSCN1, CCT6A, HSP90AA1, LIMA1, RPL6, HADHB, TRMT112, PABPC1, JPT1, TXNDC5, ELOB, PAFAH1B2, ANP32B, RPL21, SNRNP70, HMGB3, LAMC2, KRT5, PSMA6, DDX46, ACTB, CDV3, CAPRIN1, CTNND1, EIF3D, RPL18, PPP2R1A, HNRNPD, GART, SFN, MAPRE1, KRT7, HSP90AB1, RAB7A, RPN1, CAP1, ELAVL1, SUGT1, RPL36AL, TES, DHX9, ATG3, HYOU1, ALDH1A3, ARPC3, MKI67, SNRPE, PFDN5, RBM14, FASN, HSD17B4, TCP1, S100A11, HMGA1, EIF4H, H1-5, NPM3, H3-7, PEBP1, NPM1, GLO1, DNAJC9, HSPD1, GGCT, FAM120A, P4HB, RPL24, SPTBN1, TFRC, CAPG, EIF4G1, RANBP1, NACA, TMPO, GNB2, TFAM, UBQLN1, PSMA7, TPR, TOMM34, SRSF2, PPL, MAT2B, LMNB1, PHB2, TMSB4X, KIF5B, RCC2, RPS11, SRSF9, PSMC1, SRSF7, LRRC59, FGFBP1, NOLC1, LSM5, BCAP31, ARHGDIA, ATP1A1, ARPC5, EIF4B, TNC, PSMD7, RPL35, CLIC1, SRSF1, DSTN, EEF1A2, MSN, HSPB1, LDHA, SOD1, MAT2A, RPS16, CAPZA1, ANXA11, PSAT1, STAU1, TACSTD2, ACAT1, SEPTIN9, SNRPD3, EFHD2, CCT4, CHMP1A, EIF2S1, PSMB6, SLC3A2, DNAJA2, PARK7, RPS8, B2M, EEF2, SPATS2L, SERPINB13, SEPTIN7, COX5A, NAMPT, ACAT2, CCT5, SPTAN1, RPS2, ANXA5, RPLP1, PSMB1, AARS1, RPS20, SLC1A5, HP1BP3, PRDX3, KRT4, PDIA6, SNRPD1, RPL27A, RPS17, SF3B5, ACP1, PSMA2, ATP5PD, KRT15, EPRS1, PSME1, PSMC3, ARPC5L, YWHAG, ACLY, TOMM70, RPL3, EIF1, PLEC, PKP2, RPS18, DLD, MCM4, SRI, TOP1, CAVIN1, CALR, PHB1, SRP14, EHD1, ITGB4, TRA2B, RBM8A, ILF2, CSRP1, ARHGDIB, MDH2, VCL, RBM3, NEDD8, CPSF6, EIF2S2, TPD52L2, BANF1, TPD52, PIN1, PGRMC1, RAN, STIP1, HSPA4, GOT1, EPB41L1, PFDN2, FUS, EIF3I, AIFM1, TXNDC17, RPL14, RPS15, XRCC5, HDGF, PRPF3, KRT17, RPL9, YWHAH, GLRX3, CCT3, NUDC, CHCHD3, HSPH1, AHNAK, LGALS7, DCTN2, RPL32, TCEA1, ALYREF, COMT, HNRNPAB, KRT19, PDCD5, H4C1, ETFB, HNRNPA2B1, RPS13, PURB, RPS3A, AK2, GSPT1, SND1, RPL27, COX5B, GDI2, LAD1, RPS28, RPS23
